Paper: PMC9985169
Source: Rummagene, which extracts columns of genes from supplementary tables. Genes are given as human symbols even where the study used another organism, and not in the table's order.

Column: uxac098.nxml--Gene
Caption: autoinflammatory diseases will be presented, with special consideration regarding their presentation in adult patients (**Table 1**)  The most common monogenic autoinflammatory disorders with a focus on differences in presentation in adultsMEFVTNFRSF1ANLRP3MVKUBA1
Genes (5): MEFV TNFRSF1A UBA1 MVK NLRP3
